Paper: PMC7558486
Gene lists read by software from the paper's tables and supplementary files (Rummagene). Names were converted to human gene symbols, whatever the organism studied; row order is not kept.

Column: pharmaceutics-12-00894.nxml--Gene
Caption: relevant receptor-related gene studies that are not referenced in the text are listed in **Table 2**  Enzyme-related genesFAAHCOMTGCHMMP1MMP2MMP3CASP9
Genes (7): FAAH CASP9 MMP2 MMP3 MMP1 COMT GCH1
